Paper: PMC9569206
Source: Rummagene, which extracts columns of genes from supplementary tables. Genes are given as human symbols even where the study used another organism, and not in the table's order.

Column: 2181525.f1.txt--Metagene
Caption: See S1-28 immune gene set in the Supplementary Material for quantified TIME level of each sample with 28 immune signatures  Click here for additional data file
Genes (767): ABAT, ABCA1, ABCB1, ABCD1, ABHD3, ABTB1, ACADM, ACAP1, ACP5, ACTG1, ACTN4, ACTR3, ADA2, ADAM12, ADAM28, ADAM8, ADAMTS12, ADAMTS3, ADCY9, ADGRE1, ADGRE3, ADRM1, AHCYL1, AHCYL2, AHNAK, AHSA1, AICDA, AIF1, AIM2, AKNA, AKR7A3, AKT3, ALCAM, ALDH1A2, ALDH3A2, ALDH9A1, ALOX15, AMPD2, AMT, ANK1, ANKRD22, ANXA5, APOBEC3A, APOL3, AQP3, AQP9, ARHGAP10, ARHGAP15, ARHGAP25, ARL1, ASB2, ASGR1, ASGR2, ATIC, ATM, ATP10D, ATP5F1A, ATP5F1B, ATP5MG, ATP6V1A, ATP6V1B2, AXL, B3GALNT1, B3GALT2, B3GAT1, BACH2, BASP1, BBS12, BCL11B, BCL2, BCL2L1, BCL6, BIRC3, BIRC5, BLK, BMI1, BRIP1, BST1, BST2, BTN2A2, BTN3A2, BTNL8, BZW2, C1GALT1C1, C1QB, C1QC, C1orf162, C1orf54, C2CD4A, C2CD4B, C3AR1, C5AR2, C5orf15, CA2, CALD1, CAMTA1, CAPG, CAPZA1, CARD8, CASP3, CASP5, CASQ1, CAVIN2, CBX6, CCDC88A, CCL1, CCL13, CCL14, CCL18, CCL20, CCL21, CCL23, CCL26, CCL3L1, CCL3L3, CCL4, CCL5, CCNA1, CCNA2, CCNB1, CCR2, CCR5, CCR7, CCR9, CCT6B, CD101, CD109, CD14, CD151, CD160, CD180, CD19, CD1D, CD2, CD200, CD207, CD209, CD22, CD27, CD300E, CD300LB, CD300LF, CD302, CD33, CD36, CD37, CD38, CD3D, CD3E, CD3G, CD4, CD40, CD47, CD48, CD52, CD53, CD55, CD59, CD6, CD63, CD68, CD69, CD7, CD70, CD72, CD79B, CD83, CD84, CD86, CD8A, CD96, CDA, CDC25C, CDC5L, CDC7, CDH2, CDH3, CDHR1, CDK5, CDK5R1, CDKN3, CEACAM3, CEACAM8, CEBPA, CENPF, CETN3, CFHR3, CFL1, CFLAR, CFP, CHRM3, CHST12, CHST15, CLCN5, CLEC10A, CLEC17A, CLEC1A, CLEC4A, CLEC4C, CLEC5A, CLEC7A, CLEC9A, CLIC2, CLIC3, CLTB, CMA1, CMKLR1, CNPY3, CNPY4, CNR1, CNR2, COL23A1, COL4A1, COL4A4, COL5A3, COX7A2L, CPA3, CPM, CR2, CREB1, CREB3L4, CREB5, CRTAM, CRTC2, CRTC3, CRYBB1, CSE1L, CSF1, CSF1R, CSF2, CSF2RA, CSF3R, CSNK2A2, CSRP2, CSTA, CSTB, CTBS, CTPS1, CTSD, CTSG, CTSS, CTSZ, CXCL1, CXCR1, CXCR2, CXCR4, CXCR6, CYBB, CYLD, CYP27A1, CYP27B1, CYRIA, CYTH1, DAB1, DAB2, DACH1, DAPK1, DAPK2, DAPP1, DARS1, DAXX, DAZAP2, DBNL, DCAF12, DDX17, DDX55, DEPDC5, DGKH, DHFR, DLC1, DLEU7, DLL4, DNAJC12, DOC2B, DOCK9, DPP4, DPYD, DRC2, DUSP14, DUSP2, DUSP6, DYNLL1, DYRK2, EGR3, EIF1, EIF3M, EIF4A1, ELMO2, ELMOD3, EMP1, EMP3, ENC1, ENG, ENPP1, ENTPD5, ERBB3, ESCO2, ETS1, EVI5, EXO1, EXOC6, EXOSC9, EZH2, F11R, F12, F13A1, FABP1, FABP5, FADD, FASLG, FBXO30, FCAR, FCER1A, FCER1G, FCGR1A, FCGR2A, FCGR2B, FCGR2C, FCGR3A, FCGR3B, FCN1, FCRL1, FCRL2, FCRL3, FCRL4, FCRL5, FCRL6, FCRLA, FERMT3, FES, FFAR2, FGF18, FGF2, FGF7, FKBP4, FLT3LG, FN1, FOSB, FOSL1, FOXP3, FPR1, FPR2, FRAT2, FRMD4A, FST, FSTL1, FTL, FUCA1, FURIN, FUT4, FUT5, FYN, FZD2, FZR1, GAB3, GABARAP, GASK1B, GATA2, GATA3, GATM, GBP3, GDE1, GEMIN6, GFPT2, GIPR, GLIPR1, GLS2, GLUD1, GM2A, GMPR, GNAI1, GNG7, GNLY, GPR137B, GPR18, GPR183, GPR25, GPR27, GPR65, GPRC5C, GPSM3, GPT2, GPX1, GRB2, GREM2, GRIN1, GSS, GSTA4, GUSB, GZMA, GZMH, GZMK, GZMM, HAL, HAPLN3, HAVCR1, HDAC9, HDC, HDGFL2, HELLS, HEY1, HIGD1A, HIVEP2, HK3, HLA-DMB, HLA-DOB, HLA-DPA1, HLA-DPB1, HLA-DQA1, HLA-DQA2, HLA-E, HNMT, HOXA1, HRH1, HS2ST1, HS3ST1, HSD11B1, HSPA4, HSPA6, HSPB6, HTR2B, HUNK, HVCN1, IARS1, ICAM2, ICAM3, IDH3A, IFI16, IFITM2, IFT80, IGF1, IGF2, IGFBP5, IGSF6, IKZF1, IL10RB, IL12A, IL17A, IL17C, IL17F, IL17RA, IL17RC, IL17RE, IL18BP, IL1RN, IL21R, IL23A, IL26, IL2RB, IL32, IL34, IL3RA, IL4R, IL5RA, ILDR1, INKA2, INPP5F, IRAG2, IRF1, ISM2, ITGA2B, ITGA4, ITGA9, ITGAL, ITGAM, ITGB1, ITGB2, ITGB4, ITIH2, ITK, IVNS1ABP, KANK2, KDM4C, KIF11, KIR2DL1, KIR2DL2, KIR2DL3, KIR2DS1, KIR2DS2, KIR2DS4, KIR2DS5, KIR3DL1, KIR3DL2, KIRREL3, KLF5, KLHL21, KLHL7, KLRC1, KLRF1, KLRG1, KNTC1, KRT23, KRT80, KRT86, L1CAM, LAIR2, LAMC1, LAMP2, LAMP3, LCK, LCORL, LDB3, LGALS1, LGMN, LILRA5, LILRB5, LIME1, LIPA, LMNB1, LONRF3, LRP1, LRRC32, LRRC42, LSP1, LST1, LTC4S, LTK, MAGED1, MAK, MAN1B1, MAPK7, MARCKSL1, MARCO, MBP, MC5R, MDH1, METRNL, METTL21A, MFAP3L, MGAM, MICA, MICAL3, MICB, MINPP1, MLST8, MMD, MMP12, MMP15, MMP25, MNDA, MOCOS, MPL, MPZL1, MRC1, MS4A1, MS4A2, MS4A6A, MSRB1, MYC, MYL6B, NAA16, NCAM1, NCF1, NCOA4, NCR1, NCR2, NDUFB9, NEFL, NFATC2IP, NFKBIA, NIBAN3, NKG7, NME8, NOL11, NOS2, NOTCH3, NPL, NR4A3, NRP1, NRP2, NTRK1, NUCB2, NUF2, OFD1, OGT, OSBPL1A, P2RX5, P2RY10, P2RY14, PARVG, PDCD1, PDCD1LG2, PDCD6, PDE4B, PDE6C, PDGFRL, PDIA4, PDPN, PELO, PGGHG, PHLDA1, PHRF1, PIK3IP1, PILRA, PKD2L2, PKM, PLA2G4A, PLAU, PLEK, PNOC, PNPLA6, PORCN, PQBP1, PRC1, PRDX1, PROK2, PRSS23, PSAP, PSAT1, PSMC4, PTGDR2, PTGER2, PTGES2, PTGIR, PTGS1, PTGS2, PTRH2, RAB1A, RAB27B, RAB38, RAE1, RAET1E, RALB, RARA, RBMS3, RCSD1, RDX, REPS1, RETNLB, RETREG1, RGS1, RGS16, RHOA, RNASE2, RNASE3, RNF125, RNF128, RNF141, RPL37A, RPS24, RPS7, RPS9, RRAGD, RRP12, RTKN2, RUBCN, RUNX2, RYR1, S100A12, S100A4, S100A8, S100A9, SAMSN1, SAV1, SCG2, SDCBP, SEC14L1, SELE, SELL, SELP, SERTAD2, SETD7, SFXN3, SH2D6, SH3KBP1, SIGLEC1, SIGLEC10, SIGLEC14, SIGLEC5, SIGLEC6, SIGLEC7, SIGLEC8, SIGLEC9, SIK1, SIRPA, SIRPG, SIT1, SKAP1, SLA, SLAMF9, SLC15A3, SLC18A2, SLC25A37, SLC35B3, SLC6A4, SLC7A7, SMAD4, SMCO4, SNURF, SORL1, SOX5, SP100, SPCS3, SPIB, SPP1, SRA1, ST3GAL6, ST8SIA4, STAB1, STAC, STAP1, STAT5A, STAT5B, STEAP4, STX4, SYNM, TACSTD2, TAGAP, TAL1, TBX21, TCL1A, TEX264, TFEC, THBD, THUMPD2, TIGIT, TIMM13, TIPIN, TLR8, TLR9, TMBIM6, TMED2, TMPRSS3, TNFAIP2, TNFRSF10C, TNFRSF11A, TNFRSF17, TNFRSF1A, TNFRSF6B, TNFSF14, TNIP2, TOGARAM2, TOX4, TPK1, TRADD, TRAF1, TRAF3IP2, TRAT1, TREM1, TREM2, TREML1, TREML4, TRIB2, TSLP, TXNIP, TYRO3, UBA52, UBASH3A, UBD, ULBP1, UPK3A, UPP1, UQCRB, USP9Y, VCAM1, VIM, VNN1, VNN2, WIPF1, WNT5B, XPO6, XRCC6, YBX2, ZAP70, ZCCHC2, ZCRB1, ZEB2
